Paper: PMC8453223 (part 3 of 3)
Source: Rummagene, which extracts columns of genes from supplementary tables. Genes are given as human symbols even where the study used another organism, and not in the table's order.

Column: mmc8.xlsx-TableS4-Gene_names
Caption: Supplemental Table S7
Genes (1727): AARS1, AASDHPPT, ABCE1, ABCF1, ABCF2, ABCF3, ABHD4, ABI1, ACACA, ACADVL, ACAT1, ACAT2, ACBD3, ACLY, ACSL4, ACTB, ACTL6A, ACTN1, ACTN4, ACTR1A, ACTR2, ACTR3, ACTR5, ACTR8, ADAR, ADIRF, ADNP, ADRM1, AFDN, AFG2A, AFG2B, AGFG1, AGL, AHCTF1, AHCY, AHCYL1, AHNAK, AHSA1, AIFM2, AIMP1, AIMP2, AIP, AKR1A1, AKR1C3, AKT1S1, ALDH3A2, ALDOA, ALDOC, ALKBH2, ALKBH5, ALYREF, ANAPC1, ANAPC16, ANAPC2, ANAPC4, ANAPC5, ANAPC7, ANKRD17, ANLN, ANP32A, ANP32B, ANP32E, ANXA1, ANXA11, ANXA5, ANXA6, ANXA7, AP1B1, AP1G1, AP2A1, AP2A2, AP2B1, AP2M1, AP2S1, AP3B1, AP3D1, AP3M1, APEH, APEX1, API5, APOBEC3C, AQR, ARAP1, ARCN1, ARF4, ARF5, ARF6, ARFGAP2, ARFGAP3, ARFIP1, ARGLU1, ARHGEF2, ARID1A, ARID2, ARIH1, ARL1, ARPC2, ARPC3, ASCC3, ASH2L, ASS1, ATF1, ATIC, ATM, ATP2A2, ATP5F1A, ATP5F1B, ATP6V1A, ATR, ATXN10, AURKA, AURKB, B2M, B4GALT1, BAG1, BAG2, BAG5, BAG6, BAIAP2L1, BANF1, BASP1, BAZ1A, BCAS2, BCCIP, BCLAF1, BEND3, BIN1, BLM, BLVRB, BOD1L1, BPTF, BRD2, BRD4, BRD7, BRD8, BRIX1, BSG, BTAF1, BTF3, BUB1, BUB1B, BUB3, BUD31, BZW1, BZW2, C12orf57, C1QBP, C9orf78, CAB39, CACYBP, CAD, CALD1, CALR, CALU, CAND1, CANX, CAP1, CAPG, CAPN1, CAPN2, CAPNS1, CAPRIN1, CAPZA1, CAPZB, CARM1, CASP4, CASP9, CBX3, CC2D1A, CCAR1, CCAR2, CCDC12, CCDC124, CCDC22, CCDC43, CCDC85C, CCDC93, CCDC97, CCNB1, CCNC, CCNK, CCNL1, CCNT1, CCT2, CCT3, CCT4, CCT5, CCT6A, CCT7, CCT8, CD2AP, CD2BP2, CD55, CDC16, CDC23, CDC26, CDC27, CDC37, CDC42, CDC42BPB, CDC5L, CDC73, CDCA2, CDK1, CDK12, CDK2, CDK4, CDK9, CDKN2A, CDKN2AIP, CDV3, CDYL, CELF1, CFAP20, CFL1, CHAF1B, CHAMP1, CHD1L, CHD3, CHD4, CHD7, CHD8, CHEK1, CHERP, CHMP2A, CHMP5, CHORDC1, CHTF8, CHTOP, CINP, CIRBP, CKAP5, CKB, CKS1B, CKS2, CLASP1, CLASP2, CLIC1, CLINT1, CLP1, CLPB, CLTA, CLTB, CLTC, CLUH, CMAS, CMBL, CMIP, CMPK1, CMTR1, CNBP, CNN2, CNOT1, CNOT12, CNOT9, COA4, COASY, COBL, COBLL1, COG3, COMMD1, COMMD10, COMMD2, COMMD4, COMMD5, COMMD9, COPA, COPB1, COPB2, COPE, COPG1, COPS2, COPS3, COPS5, COPS6, COPZ1, CORO1B, CORO1C, CPS1, CPSF1, CPSF2, CPSF3, CPSF4, CPSF6, CPSF7, CREBBP, CRK, CRNKL1, CRTC3, CRYBG2, CSDE1, CSE1L, CSNK1A1, CSNK1D, CSNK2A2, CSRP1, CSTF1, CSTF2, CSTF3, CTAG2, CTBP2, CTNNA1, CTNNBL1, CTNND1, CTPS1, CTR9, CTSD, CTTN, CUL1, CUL4A, CUTC, CUX1, CWC15, CWC22, CWC27, CYB5R3, CYCS, CYFIP1, CYP51A1, DARS1, DAZAP1, DBNL, DBR1, DCAF7, DCTN2, DCUN1D5, DDB1, DDX1, DDX17, DDX19A, DDX21, DDX23, DDX39A, DDX39B, DDX41, DDX42, DDX47, DDX49, DDX5, DDX6, DEK, DEPDC7, DESI1, DHX15, DHX16, DHX33, DHX36, DHX38, DHX8, DHX9, DIAPH1, DIAPH3, DIDO1, DIP2B, DIS3, DKC1, DLGAP5, DMAP1, DNAAF5, DNAJA1, DNAJA2, DNAJB1, DNAJC12, DNAJC7, DNAJC8, DNAJC9, DNM1L, DNM2, DNMT1, DPF2, DPY30, DRG1, DRG2, DSP, DSTN, DTX3L, DTYMK, DYNC1H1, DYNC1I2, DYNC1LI1, DYNC1LI2, DYNLL1, DYNLRB1, EBNA1BP2, ECH1, ECHS1, ECI2, ECT2, EDC4, EDF1, EEF1A2, EEF1B2, EEF1D, EEF1G, EEF2, EEFSEC, EFHD2, EFTUD2, EHBP1L1, EHD1, EHD2, EHD4, EHMT1, EIF1, EIF2A, EIF2AK2, EIF2B1, EIF2B4, EIF2D, EIF2S1, EIF2S2, EIF3A, EIF3B, EIF3D, EIF3E, EIF3F, EIF3G, EIF3I, EIF3J, EIF3K, EIF3L, EIF3M, EIF4A1, EIF4A2, EIF4A3, EIF4B, EIF4E2, EIF4G1, EIF4G2, EIF4H, EIF5, EIF5B, EIF6, ELAVL1, ELF2, ELOB, ELOC, EMG1, ENAH, ENO1, ENSA, ENY2, EP300, EP400, EPHX1, EPPK1, EPRS1, EPS15L1, EPS8L2, ERC1, ERCC2, ERCC3, ERCC6L, ERGIC1, ERH, ERP29, ESRRA, ESYT1, ESYT2, ETF1, ETV6, EWSR1, EXOC1, EXOC2, EXOC5, EXOC7, EXOC8, EXOSC10, EXOSC2, EXOSC4, EXOSC5, EXOSC6, EXOSC7, EXOSC8, EZR, FABP5, FAF1, FAM50A, FAM91A1, FANCD2, FANCI, FARSA, FARSB, FASN, FASTKD4, FBL, FDPS, FEN1, FIP1L1, FKBP15, FKBP2, FKBP3, FKBP4, FLNA, FLNB, FLYWCH2, FMNL1, FN3K, FN3KRP, FOXC1, FOXJ3, FOXK1, FOXK2, FSCN1, FUBP1, FUBP3, FUS, FYTTD1, G3BP1, G3BP2, G6PD, GABPA, GABPB1, GALNT2, GANAB, GAPDH, GART, GATAD2A, GATAD2B, GCC2, GCN1, GDI2, GET3, GET4, GIGYF2, GLO1, GLRX3, GMDS, GMPS, GNAS, GNB1, GNL3, GOLGA2, GOLPH3, GOT1, GPI, GPKOW, GPS2, GRB10, GRB2, GRWD1, GSK3A, GSK3B, GSPT1, GSTK1, GSTO1, GSTP1, GTF2B, GTF2E2, GTF2F1, GTF2F2, GTF2H1, GTF2H4, GTF2I, GTF3C1, GTF3C2, GTF3C3, GTF3C4, GTF3C5, GTPBP4, GTSE1, GTSF1, GYS1, H1-10, H1-5, H4C1, HADHA, HAT1, HBS1L, HCFC1, HDAC1, HDAC2, HDAC3, HDGF, HDLBP, HEATR1, HEBP1, HELLS, HGS, HINT1, HIRA, HK2, HLA-A, HLA-B, HLA-C, HLTF, HMG20B, HMGA1, HMGB2, HMGB3, HMGN1, HMGN3, HMGN5, HMMR, HNRNPA0, HNRNPA1, HNRNPA2B1, HNRNPA3, HNRNPAB, HNRNPC, HNRNPD, HNRNPDL, HNRNPF, HNRNPH1, HNRNPH2, HNRNPH3, HNRNPK, HNRNPL, HNRNPM, HNRNPU, HNRNPUL1, HP1BP3, HPRT1, HSD17B10, HSD17B4, HSDL2, HSP90AA1, HSP90AB1, HSP90B1, HSPA4, HSPA4L, HSPA5, HSPA8, HSPA9, HSPB1, HSPBP1, HSPD1, HSPE1, HSPH1, HTATIP2, HTATSF1, HUWE1, IARS1, IDH1, IDI1, IFI16, IFI35, IGF2BP1, IGF2BP3, IK, ILF2, ILF3, ILK, IMPDH2, INF2, INIP, INO80, INO80E, INPPL1, INTS1, INTS10, INTS11, INTS13, INTS14, INTS2, INTS3, INTS4, INTS5, INTS6, INTS7, INTS8, INTS9, IPO4, IPO5, IPO7, IPO8, IPO9, IQGAP1, IRS2, ISG20, ITPK1, IWS1, JPT1, KARS1, KDM1A, KDM2A, KDM3B, KHDC4, KHDRBS1, KHSRP, KIF11, KIF21A, KIF23, KIF2A, KIF2C, KIF4A, KIF5B, KIFC1, KLC1, KLF5, KLHDC4, KMT2D, KNTC1, KPNA1, KPNA2, KPNA3, KPNA4, KPNB1, KRT18, KRT2, LAMTOR5, LARP1, LARS1, LAS1L, LASP1, LDHA, LDHB, LEO1, LGALS1, LGALS3, LGALS3BP, LIG3, LIMD1, LIMS1, LLGL2, LMAN1, LMAN2, LMNA, LONP1, LPCAT1, LPP, LRPPRC, LRRC1, LRRC40, LRRC47, LRWD1, LSG1, LSM1, LSM14A, LSM2, LSM3, LSM4, LSM6, LSS, LUC7L2, LUC7L3, LYPLA1, LYPLA2, LZIC, MACF1, MAD1L1, MAD2L1, MAGEA1, MAGEA3, MAGEA4, MAGEA9, MAGOHB, MAP2K1, MAP2K3, MAP2K7, MAP4, MAP4K4, MAP7, MAPK1, MAPK14, MAPK3, MAPRE1, MAT2A, MATR3, MAU2, MAZ, MBD2, MBD3, MBNL1, MCM2, MCM3, MCM4, MCM5, MCM6, MCM7, MCMBP, MCTS1, MDC1, MDH1, MDH2, MDN1, MED1, MED10, MED12, MED13, MED14, MED15, MED16, MED17, MED20, MED22, MED23, MED24, MED25, MED27, MED28, MED31, MED4, MED8, MED9, MELK, METTL3, MFAP1, MGLL, MIF, MKI67, MLKL, MLXIPL, MMS19, MNAT1, MOB4, MOCOS, MORC2, MORF4L1, MPG, MRE11, MRGBP, MROH1, MRPL46, MRTO4, MSH2, MSH6, MSN, MTA1, MTA2, MTA3, MTAP, MTCL1, MTHFD1, MTOR, MTREX, MUC13, MVP, MYBBP1A, MYH9, MYL6, MYO15B, MYO1C, MZT2B, NAA38, NAA50, NACA, NACC1, NAP1L1, NAP1L4, NAPA, NARS1, NAT10, NBN, NCAPD2, NCAPD3, NCAPG2, NCAPH, NCBP1, NCBP2, NCKAP1, NCOR1, NCOR2, NDC80, NECAP1, NEK6, NEK7, NELFA, NELFB, NELFE, NES, NF1, NFIA, NFIB, NFIC, NFKB2, NFRKB, NFYA, NFYC, NHERF1, NIBAN2, NIPBL, NKRF, NLE1, NMD3, NMT1, NNMT, NOC4L, NOL9, NOLC1, NONO, NOP2, NOP56, NOP58, NOP9, NOSIP, NPEPPS, NPLOC4, NPM1, NPM3, NRF1, NSDHL, NSF, NSFL1C, NSRP1, NSUN2, NSUN5, NTPCR, NUCLEOLIN, NUDC, NUDT16L1, NUDT21, NUMA1, NUP107, NUP133, NUP153, NUP155, NUP160, NUP188, NUP205, NUP214, NUP37, NUP43, NUP50, NUP54, NUP58, NUP62, NUP85, NUP88, NUP93, NUP98, NUSAP1, NUTF2, NXF1, OAS3, OGT, OLA1, ORC2, ORC3, ORC4, ORC5, ORC6, OSBPL9, P4HA1, P4HB, PA2G4, PABPC1, PABPC4, PABPN1, PACSIN2, PACSIN3, PAF1, PAICS, PAIP1, PAK1IP1, PAK2, PAK4, PALLD, PARK7, PARP1, PARP14, PARP9, PARVA, PARVB, PATL1, PAXBP1, PAXIP1, PBRM1, PCBP1, PCBP2, PCF11, PCID2, PCMT1, PCNA, PCNP, PCYT1A, PDAP1, PDCD10, PDCD5, PDCD6, PDCD6IP, PDIA3, PDIA4, PDIA6, PDLIM5, PDLIM7, PDS5A, PDS5B, PEBP1, PELO, PELP1, PES1, PFDN2, PFDN6, PFKFB2, PFKM, PFKP, PFN1, PFN2, PGAM1, PGD, PGK1, PGM1, PGP, PHB1, PHB2, PHF3, PHF5A, PHF6, PHF8, PHGDH, PHLDA2, PICALM, PIK3R2, PIK3R4, PIN1, PIN4, PIP5K1A, PITPNA, PITPNB, PKM, PKN2, PKP3, PLA2G4A, PLAA, PLCG1, PLIN3, PLK1, PLRG1, PLS1, PLS3, PNISR, PNN, PNP, POGZ, POLD2, POLDIP2, POLDIP3, POLE3, POLR1A, POLR1B, POLR1C, POLR1D, POLR1E, POLR1G, POLR2A, POLR2B, POLR2E, POR, POU2F1, PPA1, PPFIA1, PPIA, PPIB, PPID, PPIG, PPIH, PPIL1, PPIL2, PPIL4, PPME1, PPP1CA, PPP1CB, PPP1CC, PPP1R10, PPP1R13B, PPP1R8, PPP2CA, PPP2R1A, PPP2R1B, PPP2R5C, PPP6C, PPP6R3, PPT1, PQBP1, PRC1, PRCC, PRDX1, PRDX2, PRDX4, PRDX5, PRDX6, PRIM2, PRKAA1, PRKAG1, PRKAR1A, PRKAR2A, PRKCSH, PRKDC, PRMT1, PRMT5, PRP4K, PRPF19, PRPF3, PRPF31, PRPF38A, PRPF38B, PRPF4, PRPF40A, PRPF6, PRPF8, PRRC1, PRRC2A, PRRC2C, PRSS56, PSAP, PSIP1, PSMA1, PSMA2, PSMA3, PSMA5, PSMA6, PSMA7, PSMB2, PSMB5, PSMC1, PSMC2, PSMC3, PSMC4, PSMC5, PSMC6, PSMD1, PSMD10, PSMD11, PSMD12, PSMD13, PSMD14, PSMD2, PSMD3, PSMD4, PSMD5, PSMD6, PSMD7, PSMD8, PSME1, PSME3, PSMG1, PSPC1, PTGES3, PTMA, PTP4A2, PUF60, PWP2, PYCR2, QKI, QRICH1, QSER1, RAB1A, RAB1B, RAB3GAP1, RAB3GAP2, RAB5C, RAB7A, RABGGTB, RACGAP1, RACK1, RAD18, RAD21, RAD23A, RAD23B, RAD50, RAE1, RALB, RALY, RAN, RANBP1, RANBP2, RANGAP1, RAP1B, RAPH1, RARS1, RAVER1, RAVER2, RBBP4, RBBP5, RBBP6, RBBP7, RBIS, RBM10, RBM12, RBM12B, RBM14, RBM15, RBM17, RBM22, RBM25, RBM26, RBM27, RBM3, RBM33, RBM39, RBM4, RBM42, RBM45, RBM47, RBM8A, RBMX, RBMXL1, RBPJ, RCC1, RCC2, RCN1, RCOR1, RDX, RECQL5, RELA, REXO4, RFC1, RFC2, RFC3, RFC4, RFC5, RFX5, RHEB, RIC8A, RIF1, RING1, RMC1, RMDN1, RNF20, RNF40, RNGTT, RNMT, RNPS1, RO60, RPA1, RPA2, RPA3, RPL10, RPL10A, RPL11, RPL12, RPL13, RPL14, RPL15, RPL17, RPL18, RPL18A, RPL19, RPL21, RPL22, RPL23, RPL23A, RPL24, RPL27, RPL27A, RPL28, RPL3, RPL30, RPL31, RPL32, RPL34, RPL35, RPL35A, RPL36, RPL37A, RPL38, RPL4, RPL5, RPL6, RPL7, RPL7A, RPL8, RPL9, RPLP1, RPLP2, RPN1, RPP30, RPRD1B, RPRD2, RPS10, RPS11, RPS12, RPS13, RPS14, RPS15, RPS15A, RPS16, RPS18, RPS19, RPS2, RPS20, RPS21, RPS23, RPS24, RPS25, RPS27, RPS28, RPS3, RPS3A, RPS4X, RPS5, RPS6, RPS7, RPS8, RPS9, RPSA, RRBP1, RRM1, RRM2, RRP12, RRP15, RSL1D1, RSRC1, RSRC2, RSU1, RTCB, RTRAF, RUVBL1, RUVBL2, RXRB, S100A11, S100A13, S100A16, S100A4, S100A6, SAFB, SAFB2, SAP130, SAP18, SAP30BP, SAR1A, SARNP, SART1, SBDS, SCAF11, SCAF8, SCFD1, SCP2, SCRIB, SCYL1, SCYL2, SEC13, SEC22B, SEC23A, SEC23B, SEC23IP, SEC24A, SEC24B, SEC24C, SEC31A, SEH1L, SENP3, SEPHS1, SERBP1, SERF2, SERPINB1, SERPINB6, SERPINH1, SET, SF1, SF3A1, SF3A2, SF3A3, SF3B1, SF3B2, SF3B3, SF3B4, SF3B5, SF3B6, SFN, SFPQ, SFSWAP, SGF29, SGTA, SH2D2A, SH2D4A, SH3GL1, SH3GLB1, SH3GLB2, SHANK2, SHC1, SHCBP1, SIN3A, SKA3, SKIC8, SKP1, SLC25A5, SLC3A2, SLIRP, SLTM, SLX9, SMAD4, SMAP1, SMARCA4, SMARCA5, SMARCB1, SMARCC1, SMARCC2, SMARCD1, SMARCD2, SMARCE1, SMC1A, SMC2, SMC3, SMC4, SMCHD1, SMNDC1, SMU1, SND1, SNRNP200, SNRNP27, SNRNP40, SNRNP70, SNRPA, SNRPA1, SNRPB2, SNRPC, SNRPD1, SNRPD2, SNRPD3, SNRPE, SNRPF, SNRPG, SNU13, SNW1, SNX1, SNX12, SNX27, SNX3, SNX9, SON, SORD, SP1, SPAG5, SPAST, SPR, SPTAN1, SPTBN1, SPTBN2, SQSTM1, SRBD1, SREK1, SRI, SRM, SRP14, SRP19, SRP54, SRP68, SRP72, SRP9, SRPK1, SRRM1, SRRM2, SRRT, SRSF1, SRSF10, SRSF11, SRSF2, SRSF3, SRSF5, SRSF6, SRSF7, SRSF9, SSB, SSBP1, SSRP1, SSU72, STAG2, STAT1, STAT3, STAT5B, STEEP1, STIP1, STK24, STK26, STMN1, STRAP, STXBP3, SUB1, SUDS3, SUGP1, SUGT1, SUMO1, SUPT16H, SUPT20H, SUPT5H, SUPT6H, SURF4, SYAP1, SYMPK, SYNCRIP, TAF15, TAF6, TAF9, TAGLN2, TALDO1, TANC1, TAOK1, TARDBP, TARS1, TBC1D10B, TBC1D4, TBCA, TBL1X, TBL1XR1, TBL3, TCEA1, TCERG1, TCOF1, TCP1, TELO2, TERF2, TEX10, TEX30, TFAP4, TFCP2, TFIP11, TFRC, TGM2, THOC1, THOC2, THOC3, THOC5, THOC6, THOC7, THRAP3, TIA1, TIAL1, TIMCC, TIMM13, TIMM44, TIMM8A, TIMM8B, TJP2, TK1, TKT, TLE3, TLK2, TLN1, TM9SF2, TMA16, TMED10, TMED2, TMED9, TMEM263, TMEM33, TMPO, TNFAIP2, TNPO1, TNPO2, TNPO3, TOM1L1, TOMM34, TOP1, TOP2A, TOP2B, TOPBP1, TOX4, TPD52, TPD52L1, TPD52L2, TPI1, TPM4, TPR, TPT1, TPX2, TRA2A, TRA2B, TRAP1, TRIM11, TRIM25, TRIM28, TRIM33, TRIP12, TRIP13, TRIP6, TRIR, TRMT112, TRRAP, TSLIG2, TSLIG3B, TSR1, TTC1, TTF2, TTK, TTLL12, TUBA1B, TUBA1C, TUBA4A, TUBB, TUBB2A, TUBB4B, TUBB6, TUBGCP2, TUBGCP3, TUFM, TWF1, TXLNA, TXLNG, TXN, TXNL1, TXNL4A, TXNRD1, TYMP, TYMS, U2AF1, U2AF2, U2SURP, UAP1, UBA1, UBA5, UBAP2, UBAP2L, UBE2A, UBE2I, UBE2L3, UBE2M, UBL4A, UBQLN1, UBQLN2, UBQLN4, UBR4, UBTF, UCHL5, UCK2, UFD1, UGDH, UGP2, UHRF1, UMPS, UNC13D, UNC45A, UNG, UPF1, USO1, USP14, USP22, USP24, USP3, USP39, USP48, USP5, USP7, VAC14, VAMP3, VAMP8, VAPA, VARS1, VASP, VAT1, VCL, VCP, VDAC2, VEZF1, VIM, VIRMA, VPS11, VPS16, VPS18, VPS25, VPS26A, VPS29, VPS33A, VPS33B, VPS35, VPS39, VPS41, VPS51, VPS53, VPS72, VRK1, VTA1, WAC, WAPL, WARS1, WASHC2C, WASHC5, WASL, WBP11, WDHD1, WDR11, WDR18, WDR3, WDR33, WDR36, WDR48, WDR5, WDR70, WDR74, WDR82, WIZ, WRNIP1, WTAP, XPO1, XPO4, XPO5, XPO6, XPO7, XPOT, XRCC1, XRCC5, XRCC6, XRN1, XRN2, XTBD1, YAP1, YBX1, YBX3, YEATS2, YEATS4, YKT6, YLPM1, YTHDC1, YTHDC2, YTHDF2, YTHDF3, YWHAB, YWHAE, YWHAG, YWHAH, YWHAQ, YWHAZ, YY1, ZBED1, ZBTB35, ZBTB7A, ZC3H11A, ZC3H14, ZC3H15, ZC3H18, ZFR, ZGPAT, ZMAT2, ZMYM2, ZNF143, ZNF148, ZNF207, ZNF281, ZNF326, ZNF598, ZNF638, ZNF706, ZNHIT2, ZRANB2, ZW10, ZYX
